Paper: PMC7532188
Gene lists read by software from the paper's tables and supplementary files (Rummagene). Names were converted to human gene symbols, whatever the organism studied; row order is not kept.

Column: 41467_2020_18761_MOESM5_ESM.xlsx-Sheet1-Gene_ID
Caption: we performed proximity-dependent labeling (BioID) using BirA-tagged TASOR in TASOR knockout (KO) cells (Fig. **1**)  Supplementary Data 1
Genes (1124): GTF2IRD1, CPNE3, BOD1L1, MIDEAS, DSC1, ATRX, YWHAZ, BCOR, APOD, PCF11, HNRNPA2B1, DSP, PKP1, YEATS2, CASP14, RPS26, RPS25, TOP1MT, RPP25, HLTF, NCOR1, HEATR1, GPATCH4, NOP2, CCDC59, PWWP2A, FLG2, CENPQ, NAT10, RPL18A, RP9, SFSWAP, CCDC174, CTDSPL2, RPS6, MBD3, TOX4, HNRNPM, CCAR2, TPI1, GPATCH11, KRT19, RFC1, AFF1, CFDP1, THRAP3, NSD1, TOP2A, ACTR2, SRSF3, CRK, ZNF207, EEF1A1, EVPL, LDHA, NIFK, RFXAP, SENP1, NOL10, SNRNP70, ISY1, CPSF6, CHD3, STEEP1, H4C1, PRPF38B, FAU, PES1, FABP5, LEMD3, PHF14, KANSL3, CEP162, PWP2, RPS18, HSPA1B, TUBA1A, HSPA8, MAP3K11, H1-4, FLYWCH2, YLPM1, MDH2, CRNKL1, NR2C1, CCDC43, YAP1, ATAD2, RBM22, TGIF1, MCM3AP, PPP1R10, FOXK1, HSPD1, HMGN1, SMARCB1, HNRNPC, RPRD2, CHAMP1, ZSCAN21, SNRNP200, TCERG1, RBBP4, PCBP2, TUBA1B, NUP214, SPIN1, GAPDH, HSPB1, TADA2B, PDCD11, VDAC3, KIF2C, ZRANB2, BRD4, CDCA2, ADNP, AHCTF1, SRSF10, NIPBL, MACF1, TOR1AIP1, ELL, CAPZA1, RACK1, CNN2, MLLT1, TRIM28, PBX2, SREK1, EFTUD2, EEF1G, SRCAP, CDSN, SON, CASP8AP2, RPL26L1, SMN1, GON4L, GTF2F1, ARID4A, RFX5, ADAR, HNRNPA1, HNRNPA3, CSTF3, SMARCA5, ZNF281, CHD8, PHRF1, NUP107, FIP1L1, CDCA5, CPSF7, LMNA, HNRNPR, HDAC1, CCT6A, SSRP1, NR2C2, RPL19, MFAP1, NCCRP1, EIF3CL, SNRPB2, MYBBP1A, RRP15, VDAC1, SRFBP1, FOXL2, TARDBP, NPAT, ARPC4, PRPF31, PPP1R12A, C5orf24, FSCN1, PC, XRCC5, PPHLN1, SPTAN1, POLR1E, MAK16, RPL10A, HMGB1, RAD18, KRT71, GTF2I, EPPK1, MSN, RPLP0, RPS17, RPS4X, KNOP1, IRF2, CHAF1B, NKTR, NUP153, NOL11, PSMB5, RPS2, DNTTIP1, S100A14, RPL4, PRPF19, RAI14, USP36, ARID4B, CIC, DDX54, KRT23, MRGBP, AOC3, LMNB2, KRT77, RRP1, WDR83, ALOX12B, RAVER1, CDV3, MED19, NUP42, ARB2A, GNB1, HCFC1, C1orf52, NOP14, PCNP, RPL21, SF1, DSC3, KRT4, SRSF8, CUX1, GNL3, DDX6, PSMB6, ORC2, JUNB, CFL1, MAFK, KRT76, MYH9, RAI1, CHAF1A, SNRPC, TAOK1, EPOP, RPS16, PAF1, H1-5, ANXA1, CAVIN1, KTN1, CSTF2T, S100P, RPL15, DBN1, MECOM, NONO, PAXBP1, SMARCE1, SERPINB7, SRSF1, HOXC13, ENO1, NPM3, CTR9, PMS2, HMG20A, CSTA, EIF6, PARN, RPL3, CBX1, DDX18, LAS1L, PBX1, SLC25A5, JMJD1C, SYF2, SAFB2, BAZ2B, AZGP1, SRSF4, TAF9, SNRNP27, MTREX, ZBTB9, CDK11B, JUND, RAD21, TEX10, RACGAP1, ATF7, DEK, CDK7, MPHOSPH10, ERG, KDM2A, ZNF830, RPL39, UTP4, EZR, GTF2H1, RPAP3, MED1, AURKAIP1, LCN1, CBX2, SARNP, POLA1, TFAP4, ESS2, BYSL, GPALPP1, SRRM2, NCBP3, SNRPD2, CAPZB, MGST2, IMP3, H1-2, PHF3, HNRNPH1, REXO4, PRP4K, UTP20, ALDH18A1, SRRT, SGO2, NUFIP2, LRWD1, CHD4, SNRNP40, ATF1, DDX49, CDYL, FSAF1, GGCT, LENG8, GPR82, HDLBP, PAPOLG, USP39, BUB3, SNW1, UTP14A, MORF4L1, CLSPN, NOP56, RUVBL2, LUZP1, DDX50, MTNAP1, RPL27A, KHDRBS1, DEAF1, CBX3, EEF2, CAPN1, LMNB1, SRBD1, NUP160, MYSM1, TJP1, KRT3, TOP2B, EIF4B, AFAP1, RANGAP1, HMGXB4, RNF2, EP400, GTF2E1, ZNF362, EIF5B, TKT, EWSR1, CRKL, MKI67, INCENP, ZBTB7A, POLH, TFIP11, TFDP1, GPKOW, TFAP2A, NSA2, FLNB, CHD6, EFHD2, RPL30, UBN2, PSPC1, SUPT16H, ZHX3, ZFR, CCDC86, ZC3H11A, PHF10, SAFB, KIF18B, KIFC1, S100A9, ZC3H14, CWF19L2, S100A7, DDX39B, GLRX, C11orf98, UTP3, EIF5, TRIP12, CHMP4B, RPL38, WBP11, CD2BP2, U2AF2, DOT1L, PSMA5, H2AC4, FUS, SRSF6, DNAJB1, PRRC2C, DDX17, HOXD11, MDC1, QSER1, GTF2A1, LMO7, ANKRD11, MNAT1, BLM, ZBTB14, DDX47, BRPF3, CDC27, BRCA1, RPS13, HMGN2, E2F6, RPS29, MAZ, SNU13, S100A16, RPS5, CWC22, ATAD2B, HNRNPU, DLG5, RBM10, PSMA6, RAVER2, RPL34, TP53BP1, NUP205, KRR1, HMGB2, WDR18, SUGP2, GPATCH1, RPL36, EIF4A1, KANSL1, PPWD1, ZNF148, CPA4, ANXA2, MBD4, SBSN, FARSB, ZNF512, RBM5, XIRP2, GATAD2B, BASP1, WDR43, TEAD1, HSP90AA1, SIN3A, NCOA5, HRNR, PRKDC, USP7, TAF6, BEND3, CRTC3, PARP1, ARF3, CACTIN, ZNF318, CHMP5, ZC3H4, WIZ, NOL4L, RFC4, AHNAK, ECM1, KMT2D, SFN, CDCA8, DKC1, RPS24, PTBP1, PDS5A, ARID2, SLC25A6, RALY, RPL23A, PPIL4, RNF169, CTTN, VDAC2, NELFE, RSRC1, WARS1, SAP130, CCNT1, KIAA1143, API5, ARHGAP11A, ACTN4, HMGA1, RPL31, GTF3C2, DHX15, RBM25, KRT5, SUGP1, CALD1, HDGFL2, FAM133B, TPX2, YOD1, SERPINB3, NACC1, RPL7L1, LIMCH1, ACTL8, TMOD3, SYNPO, DAAM1, TAF7, BARX1, RCC1, MAP4, ZC3H18, PSMA7, GIGYF1, ZHX2, ZMYND8, GTF3C1, ANP32E, VPS29, MED8, EIF4A3, GPATCH8, SAMD1, CMSS1, SRSF2, HNRNPD, KRT8, MRE11, HTATSF1, CHD7, KPRP, FOXK2, NOPCHAP1, EIF4G2, SF3B1, RBM26, INPP5D, EHMT1, POLR1A, RPL5, BRD9, MYO1C, CSDE1, KLK5, C19orf53, GNL2, NAP1L4, SUPT6H, MLLT6, ZNF638, ZNF326, YWHAE, CPSF4, MATR3, SRSF7, LCORL, TGM3, RBM6, POLR1B, VIM, SNRPA, KLF4, AKAP17A, SURF6, PTMS, SPEN, ABCG2, RPL24, ZMAT2, FUBP3, SNRPB, TCOF1, PRCC, RAN, POLDIP3, RPL32, PRPF38A, SP1, RSRC2, ILF3, RPL6, SNRPD1, MED26, CD2AP, VRK1, PUF60, NUMA1, ZCCHC17, RPL17, TCF20, LUC7L3, CCNK, SRP14, BAZ2A, THYN1, PAK1IP1, RFX1, RPL3L, NUP37, NUP50, RPS8, C9orf78, MECP2, KMT2A, RSF1, TAF3, EDF1, HNRNPUL1, PLRG1, DSG1, EXOSC10, MAP7D3, RPP38, HMGB3, HNRNPL, HOXC10, TRIM24, XAB2, SUB1, PPP1R2, A2ML1, CDK12, CDK2AP2, RBM19, MCM4, HDAC2, RPS23, TFCP2, PA2G4, UBTF, ZZZ3, CLTC, PDAP1, URB1, SMARCC2, TAGLN2, ICE1, SF3A1, MGA, NOP53, BRD7, RPL29, H2BC11, HOXC11, KRT16, RNASE7, MAX, KPNA2, WDR70, ZNF217, RBM27, ICE2, CTSA, ARL6IP4, FTSJ3, ACIN1, NSD2, WDR36, BCORL1, CCAR1, CRIP2, NCOA6, RPS14, ARID1B, JUP, CSRP1, NSRP1, DDX5, CDKN2AIP, BRIX1, PLEC, RPS9, SUMO3, PINX1, RPL7, CEBPZ, CALML5, LGALS7, BAZ1A, SMCHD1, USP42, RPS11, POLR1F, LYAR, PRKRIP1, PNISR, UTP25, SORBS2, RPL18, POU2F1, WDR3, NSD3, RAB12, PCLAF, SREK1IP1, APOC3, MISP, CST8, ARID3B, SERPINB12, LRIF1, SMARCA4, PFN1, SCAF11, TENT4B, TCEA1, PSMA3, DDX27, RPLP1, RPL28, G3BP1, RBM39, LIG3, PCBP3, MSL3, SUDS3, ELAVL1, RPS20, RBBP6, RPL13, RPL27, EBNA1BP2, KPLCE, BAIAP2, POF1B, RNPS1, KRT28, PRDX2, PQBP1, CAPRIN1, SMARCA2, PRRC2A, S100A10, ZNF512B, CBX8, GNAI3, DDX3X, AATF, KRT7, H2AC11, BOP1, NKAP, BMS1, S100A8, DDX42, RRP12, TAF15, HNRNPAB, KRT17, IQGAP1, PPIG, ACTC1, MNT, SENP6, PBRM1, ELOA, RTF1, SLU7, HDGF, KRI1, NAP1L1, LIN9, HEXIM1, NACA, NOP16, HNRNPH3, HAL, NHP2, ZBTB33, SETSIP, CLINT1, RPSA, CHERP, FOXA1, KHSRP, CORO1C, QKI, IWS1, SCAF4, TERF2, RBM14, PRR12, NOL6, GAA, LUC7L2, TTF1, DHX9, SFPQ, PHF21A, STAG1, MRPL34, GTPBP4, FBLL1, CCDC137, FEN1, GSDMA, RPL12, FUBP1, CDC5L, SNRPE, SART1, SERPINA12, FAM32A, NOL8, CTNNBL1, MPHOSPH8, NELFA, GTF2F2, TCF7L2, POLR1G, INO80E, RBM17, TUBB, RPL37A, DCD, SNRPA1, UBA52, H1-0, MCCC1, RPL35, BLMH, CENPF, POM121C, UBAP2L, PALLD, LOC102724594, SCML2, KLF3, PRPF3, LARP7, KRT6B, PRSS56, ACACA, ASXL2, GNG12, FOXC2, PNN, GTF2B, NUDT5, NOL7, HIVEP1, NFRKB, ARID1A, PSIP1, BRWD1, CDC73, DNAJC8, SNRPD3, HNRNPDL, DNMT1, DIDO1, KDM3B, FAM133A, TBL3, TOP1, TASOR, KRT18, BKGD, RPL9, RPL8, CPNE7, ING3, HNRNPK, PRPF6, RPL7A, PPIB, ELF4, HNRNPF, SCAF1, SMARCC1, SF3B4, RCL1, NPM1, LIN37, PPP1R18, PCCA, SRRM1, MCM3, RRS1, SF3B2, C1orf174, MBIP, TAF9B, LIMA1, RBM33, DDX41, DDX21, UBXN7, PSMB4, MRFAP1, C12orf43, ALYREF, PHAX, WDR33, BRD2, RPL11, DDX56, MTDH, MUC5B, NVL, KIF4A, SETD2, BRD3, KRT13, FOXJ3, DDX10, KRT6A, CENPT, PEPD, ARID5B, HNRNPA0, RPS15A, DNTTIP2, UHRF1, C1orf35, CENPU, INTS12, EIF4G1, U2SURP, HP1BP3, PPP1CA, EXOSC9, ANLN, BANP, TADA3, LLPH, RPL36A, ESF1, EHMT2, RANBP2, MEF2D, THOC2, ACTL6A, ANKRD12, EMD, ZNF609, PDE6B, TUBB4B, TMPO, AKAP8, PRDX4, EMSY, XRCC1, SMNDC1, DDX46, BPTF, MRPL35, PKM, BAZ1B, MIS18BP1, EIF2A, XRCC6, SF3B3, CORO1B, FLNA, CAAP1, KRT73, MTA1, RPS27, NOC3L, KRT14, WBP4, NOP58, GGH, SALL4, PNP, WAC, SERBP1, CELF1, RAD51AP1, PRPF4, SPTBN1, PSMB3, KRT80, SLX9, CACYBP, KRT72, MACROH2A1, WAPL, RPS3A, PPP2CB, COIL, RBBP7, GTF2E2, BAP1, MRTFB, RREB1, TPR, RBMX, TAF1, RRP1B, RPS19, UBAP2, ABCF1, PHC3, ELF2, ZNF384, NUDT21, H3C1, NUCKS1, AP2A1, RUVBL1, RIF1, PPP1CB, BUD31, VPS72, KRT78, ARGLU1, TTC14, GLYR1, CTSV, HMGN3, HELLS, PSMB1, RCC2, RRP9, TRIM29, MT-CO2, PAPOLA, ILF2, NFIA, RPL26, ARG1, PIP, TASOR2, KRT79, IK, PRPF8, PSMA4, LCOR, TFAP2C, NCOR2, ALPP, NOC2L, LRRC59, ANKRD17, FOXC1, XRN2, ACTB, ZKSCAN4, SRSF11, CSTF2, PDS5B, NFIC, GATAD2A, RSL1D1, SDAD1, NUP98, LDHB, RPS3, CWC15, BCLAF1, PHF20L1, HSP90AB1, SAP30BP, MIER1, NOLC1, AFF4, CDK13, H2AZ1, UIMC1, NUCLEOLIN, HSPA5, PRPF40A, GABPA, RPL23, FAM50A, EMG1, TGM1, RBBP5, FLG, CNOT12, ZNF280C, TRIR, RANBP3, ZG16B, H2BC12, NOSIP, PCBP1, TSLIG2, MYBL2, NUP133, PUM3, LIN54, CENPC, FNBP4, SERPINB5
